Paper: PMC12820296
Gene lists read by software from the paper's tables and supplementary files (Rummagene). Names were converted to human gene symbols, whatever the organism studied; row order is not kept.

Column: 41598_2025_Article_32288.nxml-Table_1-Gene_Symbol
Genes (108): KIF18A, NUP210, EIF3K, SHB, HEXIM1, TNIK, ULK3, HSD17B12, CA8, SLC4A7, NOP53, IRS4, SCPEP1, ACAD11, STEAP3, RAD18, PIAS2, SIRT6, ZBTB7A, TIMM21, KRT9, GMPS, ILK, PPP1R9A, FSD1L, TXNRD1, VPS4B, SLIT2, CLN5, CMBL, ATG7, PIK3C2A, ITPR3, RNH1, KRIT1, KRT1, PLCL2, ARID5B, CPT1A, NEDD4L, THNSL1, ME2, RPLP1, PIK3R3, KHSRP, DHX36, SLC25A22, TLE5, SMAD4, MBD2, CTIF, RNMT, PPP1R18, BAG3, EEF2, WDR74, SETMAR, TRIP10, SMAD2, EIF3M, SLC1A3, NFATC1, PARVB, RBM20, MID1, FBRSL1, PARVA, SEC22B, PTBP3, TAMM41, GAP43, SHTN1, ANXA1, ZIC2, DUS2, RPUSD3, MECOM, HAUS2, BBS7, FOXM1, MALT1, AMOTL2, SLC35E1, LMAN1, INA, MBD1, QSER1, MAP1B, RRM1, EEPD1, KRT10, LAGE3, UBAC1, SLC1A5, CNDP2, SLC4A4, EPPK1, ARK2N, REXO2, ZC3HAV1L, PFN2, SATB1, NARS1, SQSTM1, LIMS1, HTATSF1, PACSIN3, AMOT

Column: 41598_2025_32288_MOESM2_ESM.docx-1-Gene
Genes (19): NEBL, CSMD3, PIBF1, CLYBL, SEMA5A, PAGE2B, PAGE5, MARCHF3, TMEM181, DNAJC7, TAFA1, PAGE2, SCHIP1, TMEM220, DEPDC5, STAT5B, TTBK1, KALRN, TCF4
